Gene lists read by software from the paper's tables and supplementary files (Rummagene). Names were converted to human gene symbols, whatever the organism studied; row order is not kept.

Genes (1353): PTPRZ1, TCL1A, PKP1, MYZAP, LMOD1, EVPL, CHRNA9, MUCL3, JCHAIN, B4GALNT4, KCNK12, LRRC4B, TRPA1, PADI3, MMD2, DSCAM, CDCA5, SCTR, MYO18B, GPR25, BAALC, GBP7, ACKR5, KCNK9, LMX1B, HTR2C, ELAVL3, MFAP5, TEK, RAB11FIP1, LY6G6C, SLC28A1, LCE3E, ATP6V1G2, OR51E2, NKAIN2, C19orf84, RASL10A, TACSTD2, SLC16A12, INPP5J, RHCG, TPSAB1, PLEKHB1, HAMP, VWC2L, OPRPN, SLC5A12, EPS8L3, SMIM45, ZBED2, UBE2C, ESRRB, TMEM72, MS4A10, CRMP1, PAGE4, FOXI2, TNFRSF13B, BEST3, PKHD1L1, SYN1, MAGEA10, SLC26A4, SRL, ATP4A, MUC17, DLX2, CLIC3, NDP, KCNH6, SLITRK2, CBX2, NKX2-2, NPHS1, MYH11, TUBB4A, SLURP2, RBP3, UCN3, GPR15LG, GHRL, SERPINB5, CKM, ZNF730, ZFP36, LRRC55, NPHS2, GKN2, EDDM3A, KRT2, CIMIP1, SLC26A7, TTR, CADPS, SYT3, SCGB1A1, KRTDAP, ANLN, CNGA1, GPR37, C10orf71, GPR158, ELFN2, ZIC1, CCL16, KCNF1, KRTAP13-2, FGF10, FAIM2, HJURP, AQP10, LRRTM1, SLC28A2, AMH, CYP4F8, SLC6A13, AGXT2, ALDH1A2, ZCCHC18, SLC22A11, MRGPRF, GPR15, SERPIND1, BPIFA1, MALL, CD177, PGC, PKHD1, XKR7, SMYD1, FCAMR, KIF5A, KLF4, PIGR, CAPN6, STMND1, SERPINB2, CNR2, CASQ2, MAG, C19orf81, LMOD2, COLGALT2, FJX1, SMC1B, TMPRSS11F, NKX3-1, PLA2G3, ITLN2, RASSF6, SBSN, CAV3, NCAN, IGF2BP3, RS1, CBLIF, GPR19, ZNF488, LYPD1, PRAME, LDLRAD1, PTPRB, SCRT2, CDH10, KLHL31, TNMD, SLC22A8, SPRR2A, MMP16, LRRTM3, CLEC3A, FGL1, CLDN19, SLC35F1, MSMB, CYP17A1, AREG, BPIFB1, PGLYRP2, LASP1NB, APLP1, CELF3, HSD3B2, ANKRD13B, HTN3, PCDHB9, CST9, ELAVL4, MYOC, NCAM2, KIF4A, HGFAC, CHRNB2, SERPINB11, CD36, TNNT3, NKAIN1, MEGF10, GDAP1L1, CIDEC, CHP2, NXPH1, STAB2, F7, GCG, GALR3, MYOM3, PYGM, DSG1, HES6, ASIC3, DMBT1, ANKRD2, ABRA, CRISP1, SPRR1B, TP63, PLA2R1, COL11A1, BRSK1, TFR2, DCAF4L2, TNS4, PCDH8, MAST1, TBL1Y, GBX2, ATOH1, ALDOC, PAQR5, CLDN8, BRSK2, TNFRSF17, RAB44, NHLH1, SERPINB13, SIM1, CAPN14, IL36RN, SLC14A2, AQP2, URAD, ASB2, ACTL6B, SLC22A6, ADCY2, STOML3, RASGEF1C, TRIM40, ATP12A, LCN10, LMO1, PRDM13, SERPINB3, COL2A1, DUOX2, TRDN, MUC5AC, THBD, DISP3, B3GAT1, APOBEC4, ENHO, SLITRK1, WIF1, CNTNAP4, CDH4, OLIG2, C8G, ZNF750, SCARA5, EREG, SLC6A4, MYF6, CPB2, GPD1, CCL14, BTNL8, TTYH1, H2AC17, SLCO4C1, MISP, RLN1, CA1, CLDN17, C1QTNF7, ALDH3A1, MUC7, SLC10A4, OR6K3, CSAG1, TMEM271, NR0B2, FER1L6, ATP6V0D2, CACNG2, ITIH1, OTOP3, KRT1, RFTN2, SLC9A2, SGO1, CDH17, MSTN, TMPRSS6, KLHDC8A, NPY4R, TNNI3, SLC6A19, PRH2, MUC22, POU4F2, S100A9, RLBP1, CDKN2A, KRT6B, OR1F1, CSPG5, CSTA, S100A2, MFAP4, CCDC198, NPC1L1, ANKRD40CL, PBK, AMER3, HMGA2, WNK4, CREB3L3, NR2E1, KRT20, SEMA3G, OR1J4, ST8SIA5, C4BPB, MRGPRX2, TFCP2L1, EMCN, RAB33A, COX7B2, CIB4, HAPLN1, KCNJ13, MLLT11, INSM2, DMRTA2, CD79A, SCEL, MS4A8, B4GALNT1, ISL2, IVL, LRRC26, HAO1, MYH8, C1orf94, OTOP2, PPP1R3A, BARX2, KRT16, IGLL5, STEAP4, TENT5B, ABCA10, GC, INSM1, SLC23A1, ENO2, SLC12A3, SPSB4, PLN, MAMDC2, FAM131B, APOA5, GCOM1, VIPR2, C1orf116, IGSF11, TCN1, GUCA1C, SPRR2F, TPSB2, AQP7, GAREM2, CEACAM8, ARL14, GSX2, TYR, AKR1B10, MUC13, HTR1A, PCDHA9, ALB, CAPZA3, SLC39A12, MYOCD, CASR, ACKR4, SELP, NKX2-5, ABCG8, NLGN4X, IYD, SOHLH1, CUBN, SIX6, TNXB, WFDC12, SLC34A3, SFRP1, TNNI1, ACBD7, FAM171A2, ATF3, B3GAT2, NOG, LGALS2, ATP1B2, ZP2, HES7, KRT6C, B4GALNT2, GABRD, KCNIP1, SV2A, ASTN1, FLG2, NEUROD2, ATP6V0A4, ACRV1, DRAXIN, TBXT, CA7, BCAN, ACSBG1, DCN, MYLK3, PGA5, ILDR2, POF1B, RGS13, KLRC3, GCSAM, TREH, SLC39A2, OR2L2, PTGER2, NSG2, RBPMS, INSYN2A, MAGEA1, SLCO1B1, PSG5, LGALS7B, PMP2, TMEM40, CYP2E1, CALB1, FABP2, GATA5, CLEC2L, ORC6, REG1B, PHF21B, ERVFRD-1, GPR62, RGR, HMX1, DSG3, CCL21, AOC1, CTSG, EPGN, FOXI1, MAT1A, OTC, HPCA, KLK13, PLA2G4F, SAMD14, TTYH2, ENTPD8, MOG, SIGLEC6, MYL2, TEDC2, GJA5, WDR72, ADCY8, PLA2G10, SMOX, ABCB11, TERT, SLC5A2, MGAT5B, KLK2, TSPY3, ELAVL2, TPM2, SLC7A13, ALX3, FBP2, SLC10A2, VEPH1, ASCL1, GCKR, MYL9, PROC, CLEC3B, PHYHIPL, SPRR2D, GPM6B, FFAR2, SEC61G, DNER, CDK5R1, VEGFD, AKR7A3, S100A7A, CYP2C19, CMA1, TNR, TMEM179, UGT1A1, ZNF679, NIM1K, ACER1, TDO2, PIANP, PLA2G1B, CRCT1, ADH1C, ELMOD1, SFN, LGALS9C, NTMT2, ATP6V1G3, PGA3, SERPINB7, DEFA6, PNMA2, ZBTB8B, GP2, HTR3C, CAV1, STAP1, SEMG1, CENPA, BTBD17, BMP10, VTN, UNC80, MRLN, MYH2, ASB5, AMTN, LIN28B, S100A7, LHX2, ERMN, PSD2, GNG3, SLC35D3, C13orf46, SV2C, GSG1L, PLXNB3, C16orf89, CALHM3, TMCC2, KLK1, PLA2G4D, BPIFB2, RAB39B, GGTLC1, SKOR2, CACNG4, IL4I1, NOX1, PNOC, TLX1, CCL23, MLC1, TMEM151B, CRISP2, NAT16, SPAG6, HCAR3, TROAP, MSI1, SDR9C7, SLC4A9, KCNC1, UGT1A9, PTPRN, DUOXA2, BEX1, KRT79, SMIM18, SCG3, KCNJ15, CYP2C9, CLCA1, NTN4, NME1, BTNL3, CDK5R2, PSRC1, PHGR1, DLL3, TMEM213, DOK5, GDF2, DNAAF19, EN2, MKRN3, SLC6A18, CSMD3, SCGB2A2, ASB11, MAPK8IP1, ACTL8, CIDEA, TRIM31, FGF7, PLAAT2, S100B, PPL, GIP, MARCHF4, ANG, AKNAD1, C3orf85, PSCA, CTSE, NAPSA, TNNC1, BSND, NTSR2, MUC15, MEX3A, VNN1, GUCA2A, ABCG5, CYP1A2, CELSR3, ZG16, PDCL2, AWAT2, CHI3L1, GKN1, LPA, CDH18, CXCR5, TSPAN1, APOBEC3A, NR4A1, CGB2, LINGO1, SLC22A12, ABCB5, UNC5A, UROC1, CLCA4, RNF112, CCL7, BARHL1, AQP3, LIPF, SPINK4, MIOX, SMR3B, GATA3, CHIA, MYT1, OTP, INA, S100A14, SNX32, PRAC1, CLEC4M, LRRN1, GPR45, ZDHHC22, FMO2, SELE, SACK1F, SPRR2G, KLHL41, RRAD, CNIH2, TMPRSS11E, DPP10, CDH16, RNASE2, ZNF560, MAGEA12, OLIG1, DLX1, MS4A18, SLC5A10, NKAIN4, FNDC7, SCD5, GBP6, ANGPTL1, SSX1, SYT6, SRCIN1, MAPK8IP2, CRISP3, SULT2B1, PDILT, CYP4F22, RPE65, FMO1, ADTRP, ORM2, B3GNT6, SPEM2, ITGA8, KRT27, GUCA2B, ADD2, HRG, C6orf58, OVOL1, DLGAP3, CADM4, MUC3A, TEX19, ELF5, ECE2, ADH1A, BHLHE23, NCCRP1, TMPRSS11D, SCRG1, SFTPA1, FOXE1, KCNE2, CHST8, PTGIS, SNTG1, SYT11, LEAP2, ENDOU, TPSD1, OMG, CELF5, ANKRD1, GABRA3, SERPINB4, KRT15, PLP1, CA6, KRT3, PLA1A, INMT, KISS1R, IL36A, RHBDL3, SLC23A3, CNTN2, SMTNL2, PCDH10, HSD17B13, SOX1, PATE1, TAFA5, CAMKV, ART1, SLC9A4, C3orf52, PEX5L, CLDN6, SCG2, JPH2, MT3, FOXI3, REG4, TNNC2, SCNN1B, GSX1, S100A8, RPL3L, HTN1, GRIN1, PHACTR3, GALNTL5, NOVA1, VIPR1, PON1, MAGEC2, TAGLN, CRNN, MUC5B, FCN2, CNFN, SLC13A1, GPC2, GPR173, TGFBR3, SOSTDC1, KRT31, AQP6, ZNF716, CRYBG1, TSHB, CAPNS2, TSHR, HSD11B1, KLHL33, SLC17A3, DCLK2, PCDHGC5, GALNT13, NACAD, TMEM212, IGSF21, KIF14, H3C2, A2ML1, DPEP3, CTXN1, SMIM41, MAGEA11, CPED1, ZIC2, STATH, ZNF804B, TINAG, MT1H, OGN, HCN2, RPTN, GRIK3, MBP, APOA4, ANGPTL7, NKX2-4, ATP4B, PAQR6, PRR7, APCS, OR4K2, CA4, IBSP, LHX3, CYP24A1, KCNE5, OR2T10, FETUB, UNC45B, TIGD3, ACOT12, CLDN23, PRRT2, MS4A12, CMTM5, H3C12, KLK5, INHBC, ASIC1, FBLL1, GALNT8, LUZP2, L1TD1, PSG4, PLAC8, ASGR1, IL33R, CLC, CLCNKA, CEACAM7, SACK1C, SERPINA4, TBR1, CELF4, SEZ6L, POU3F2, SLC9A3, HNRNPCL1, CMYA5, DBX2, RNASE7, MMP27, TBX22, LHFPL4, UHRF1, F9, MYL11, LCE3A, HSD11B2, ANXA8, GABBR2, FSD1, LCN6, CYP8B1, APOF, AHNAK, MS4A1, LHX5, SOD3, MCCD1, TMEM132A, MT1G, NXPH4, UCN, HES5, GAP43, HOXB13, NLGN2, UPK3A, SPINK1, KRT14, CWH43, MYO1A, GSTA3, TMPRSS5, FXYD4, METRN, ELAPOR1, GYPE, DSCAML1, GPR137C, TMEFF1, SCNN1G, NKAIN3, LRRTM2, RGS20, SERPINA10, TMEM132E, SLITRK6, SFTPD, NETO1, KRT5, BPIFA2, DMBX1, GABRP, CAMK2N2, NUDT11, PDE5A, ANXA8L1, PNLIPRP3, LCNL1, CALML5, CNGA3, KLRG2, CYP4Z1, RCOR2, CHST6, CLTRN, HSPB7, HYAL4, UCHL1, SLCO1C1, ITLN1, SLC38A4, MYL1, KRT84, ARHGDIG, PM20D1, NDNF, FCRL2, CST5, TMIGD1, PIP, PRSS55, REN, TAGLN3, BCL2L15, TG, SERPINA11, CCDC69, RTP5, TRABD2B, VAX1, VGLL3, POU4F1, DEFA5, SMIM24, SHE, CAVIN2, PPP1R14D, ZNF723, OR2B6, NIPAL1, MYH1, OR4N2, FDCSP, PCDHA2, VSIG2, TRIM63, BEST2, SLC30A3, RIT2, LYPD8, ADAM23, HPGD, PACSIN1, ATP2A3, CDH20, DPYSL4, CHI3L2, PRDM12, OLFM4, SLC36A2, CLDN18, PIMREG, C2orf80, AKR1D1, NMB, BAAT, FGFBP1, APOA1, FAM216B, SLC5A7, DSC3, ZIC3, CSRP3, HAND1, RETN, TFF2, RNF223, CLIC5, LAMP3, LRG1, AMBP, FCRL4, PEBP4, LRRC19, KCND2, RPH3A, SLC5A5, HABP2, ADIPOQ, CACNA1G, NAA11, AOC3, PGM5, LCN1, KRT76, LY6H, IGFBP1, SOST, GPR87, REG1A, MUC2, ALOX15B, SACK1B, SOX8, PIRT, KCNJ9, TFF1, SNTN, DPT, SAPCD2, UGT2B28, TRIM29, SERPINA7, SPDEF, CCDC60, DMRT1, ANHX, C1QL1, SLC1A2, RNFT2, RBP2, TGM1, SYNPO2, MGAM, KIF15, AGR3, BIRC5, MAGEC1, PCDHGC3, SMPX, FABP7, ANGPT4, LYPD3, CADM2, IGDCC3, SPRR3, SPRR2E, ACKR1, NRK, TFAP2B, KLF2, SMR3A, NRSN1, CSN1S1, GAD1, CALY, FCRL1, TMEM236, SLC7A14, ANPEP, GRIK4, DCD, SLIT1, IRX6, TMEM174, MAGEB6, FXYD7, KRT24, TRIM48, LY6D, ARG2, NXPE4, GPA33, CRYGN, CHRDL1, ERN2, PCSK1, MDGA2, CD52, UPK1B, TLX3, NXPE2, TMPRSS11B, GALR1, NEXN, EPB42, PIK3C2G, SLC34A1, TMEM171, TMEM145, SLC22A1, TMEM59L, GPR162, NPTX2, PADI1, TRARG1, KRT85, FAM151A, SPP2, RIPK4, PAX9, CLCA2, ADORA3, SCGB3A2, NUF2, MEOX1, PSAPL1, ATCAY, SLC5A8, CPA3, DGAT2L6, CALML3, SUCNR1, SOX2, ALPI, ACTC1, ADGRG4, SLC26A3, CPLX1, CNN1, CHADL, APOB, BECN2, HEPACAM2, COL17A1, CREG2, MS4A2, DGKB, CRYGA, UGT2B4, SLC22A2, UGT2B10, ERAS, PTCHD3, MGP, EIF4E1B, RFX4, SLC22A13, RERG, CDC50B, FGF21, MUC4, ROM1, PLIN1, KIF21B, COLEC10, SLCO2A1, ISX, ANXA10, C1QL4, ATP1A3, MUC6, ACTA2, TMEM255A, FSTL5, PZP, ACTG2, OR2H2, ADAMTS14, TCHHL1, PLAC9, KRT4, FGG, CPLX2, KRT78, TM4SF20, SLCO1B3, FAM181B, SHD, AQP8, TM4SF4, SLIT3, SLC22A7, ZIC4, DEFB1, SHISA3, LCE3D, KRT6A, FGF17, CILP, FOXG1, SOX7, HBQ1, FGB, LMAN1L, FEZ1, SCN4A, E2F1, DPYSL5, FRMD5, GPRIN1, HAGHL, F2, KRT13, MUC21, SIX3, MB, GUCY2C, PIF1, VAX2, EGF, TPO, SULT2A1, LEP, SLC46A2, VSIG1, SMIM31, EMP2, TMEM252, SP9, EME1, MMRN1, SEMA5B, KCNJ1, FOSB, APC2, TSPAN8, C18orf63, HAL, DEFB132, SLC5A1, HAP1, MEP1B, PPP4R3C, GCNT3, CPT1C, MOGAT2, SCRT1, FABP4, LGALS12, ZNF695, IFITM10, BARHL2, IGFALS, NEUROD4, KIF18B, IHH, SLC22A24, CABP7, RNF186, NLRP8, AADACL2, PCYT1B, MAS1L, CYP2A6, STX1B, C14orf180, SOX11, KL, ASPHD1, SHBG, SLC6A14, BEND6, LRTM2, NCAM1, ATP2A1, FAM9A, PROM2, HCAR2, TCF21, FOXR2, GPRC6A, GRID2, GPAT3, SI, DNASE1L3, TMEM151A, FOXD1, RAET1L, KRT32, SLURP1, HJV, SPINK7, DLGAP1, JAKMIP2, SEMG2, SLC10A1, TMPRSS11A, LBP, MCM10, GPR26, LECT2, HAPLN2, CEND1, SLC25A47, GRM4, FAM25A, SFTPA2, ADGRF1, TMIGD3, RND2, MBL2, STRIT1, ARG1, SNCB, FOXN1, TUBAL3, LDLRAD2, MUC16, CASKIN1, JPH3, NPS, BRINP2, ATAT1, ENAM, H2BC17, C5orf58, SFTPB, SPACDR, KRT33B, P2RX1, RUNDC3A, SCGB3A1, PAGE2
Column: pone.0308585.s001.xlsx-Sheet1-gene_name

Genes (52): KRAS, MMP9, ABCB5, LINGO1, FAM187B, NGFR, MAP2K6, NTF4, RAF1, RDX, EZR, HSP90AB1, SORT1, MAP2K2, ABCC8, EGFR, KCNJ11, ARAF, MAP2K1, NRAS, NGF, BRAF, ABCA1, ABCA10, FN1, VCAN, YWHAZ, ICAM1, RTN4R, ABCC10, ERBB2, MAP3K7, APOA1, ETF1, MET, MSN, EIF3J, CD44, SELE, MAPK14, PROM1, ABCC9, NTF3, YWHAQ, NTRK1, BDNF, ABCE1, SELL, SPP1, CD74, EIF3B, HRAS
Column: pone.0308585.s003.xlsx-S1_file-node

Genes (47): PROM1, EIF3B, NTF4, EIF3J, NTF3, MAP2K2, SELE, ABCA10, ABCC8, APOA1, MSN, NTRK1, RAF1, MAPK14, RTN4R, NGF, ABCB5, MAP3K7, HSP90AB1, MAP2K6, EGFR, ARAF, MMP9, NRAS, BDNF, SPP1, MET, SELL, CD74, ABCE1, RDX, NGFR, ABCA1, EZR, ABCC9, LINGO1, BRAF, YWHAQ, ETF1, MAP2K1, ERBB2, FN1, ICAM1, ABCC10, CD44, HRAS, KRAS
Column: pone.0308585.s004.xlsx-S2_file-node1

Genes (48): MAP2K1, MAP2K6, NTF4, SORT1, HRAS, SPP1, EIF3B, NTRK1, RTN4R, HSP90AB1, SELE, CD44, YWHAQ, MAPK14, YWHAZ, KRAS, NGF, RAF1, LINGO1, ERBB2, MSN, ABCE1, NGFR, MAP3K7, EZR, MET, ABCC10, RDX, ABCB5, MAP2K2, CD74, NTF3, NRAS, ABCC9, KCNJ11, FN1, BRAF, APOA1, FAM187B, MMP9, ICAM1, VCAN, EGFR, SELL, PROM1, ABCC8, ETF1, EIF3J
Column: pone.0308585.s004.xlsx-S2_file-node2

Paper: PMC12124511
